Paper: PMC5928857
Source: Rummagene, which extracts columns of genes from supplementary tables. Genes are given as human symbols even where the study used another organism, and not in the table's order.

Column: jciinsight-3-98575-s002.xlsx-Table_S3-Unnamed_2
Caption: Supplemental Table 1
Genes (1868): SMAD4 IAPP WRN BMS1 ST3GAL6 CRB1 FHIT HPRT1 HOXC8 BPIFB3 PPP4R2 ARID1A PRPF6 TCEAL6 ACADSB ARHGAP35 ZNF358 UBE2J1 NLRP14 THSD7B ITGAX GBP3 MCM3AP ATR NOS1 CARS1 SH3TC2 LRRC3 ACTC1 SORBS2 WSCD1 PRX POLR3C EFHC2 RBPJL SDSL NSD1 LILRB3 POGLUT3 DDX46 LAMC1 HMX3 IQGAP1 C10orf71 SPDEF HINFP NDC80 IHO1 ADAM30 BMAL1 TUBGCP5 PDCD11 FRMPD2 SH2D7 MRPS7 CUL1 CSF3R SLC17A3 GRM3 IL1R2 ULK2 FNIP1 EPB41L3 KIF1C R3HDM1 ESF1 OR56A3 OR6N1 MYO18B PCDHA2 MARF1 CRIM1 L3MBTL2 ADGRV1 KPRP UNC80 CES1 DNAH6 SENP2 ZNF236 GLI3 MTMR4 PAX1 IQSEC3 HIP1R CELF4 MEF2D ACSL6 PPFIA2 NUDC AXL RDX SF3B3 GMIP ZFHX4 MGAT5 TDP2 ACOT4 PRKD2 MUC21 TBL1Y ZNF586 BCHE STX16 HBP1 PRDM10 ABCA13 WDR59 DNM3 SLC6A5 KIF4B PIK3R2 WDR19 CDC42BPB KAT2A SNUPN LIFR LDLR COL6A5 RNF17 BRCA2 IRS4 PPP2R3A KRTAP1-5 STK36 MS4A14 CRABP2 OGT SLX4 SHPRH CMYA5 MPPED2 SNX22 OR2T1 SAE1 CPLANE1 TAF9 PDGFRB HNF4G AMBRA1 AKT2 BNC1 PLG CLDN8 KCNK3 DNAJB7 CSPP1 RICTOR ITPR2 MAGEE2 ASH1L EPB41L5 ZNF214 PRPS1L1 CDKL3 APBB1IP TEX15 MOV10 HNRNPA0 GOLGB1 ELAPOR2 MUC17 PRDM4 ZNF71 DST BAZ2B CREBBP NRXN3 COL28A1 ATAD1 TBL2 ADRA2C ZBTB6 OR2T12 PPP2R5D CLK2 PRKG2 BRWD1 PWWP2A ADCY9 CXCL6 ZHX1 TWF2 GUSB NKPD1 WDR33 ESPL1 SLC39A13 OR10AG1 RANBP2 CDC42BPA POU4F3 LMOD1 COL7A1 KCNH4 CDC25B S100A14 CPT1C FANCF GPR149 STON1 SLC17A9 ACP1 ADAMTSL1 CYP27B1 PZP DYNLT2 SRGAP3 RANBP6 MYO19 LCP1 PDS5B LIX1 ARPP21 SVIL LCE3E ITGB1 ARID1B FBXW7 TYW1 RAB10 TMEM130 RRM1 TSPAN17 SLC22A16 PCCA CDH12 KAT6A ZNF729 SH2D1B KCNMA1 DARS2 WNT5B SAMD9L VEZT SDK2 OR1F1 AMY2B SLC9A7 FOXB2 PCDHB14 PRMT2 SPATA7 TLL2 ZNF566 SLC22A6 APOB RBM10 KIR3DL3 SLC4A10 CTCF ABHD14B TMCC1 ITGAM ATP2B1 DRD5 TLR6 BCL10 CORO2B NUP210L TCF3 SCAPER CCDC141 SLC5A2 IRF8 MAML1 RARA ARHGEF11 LCT SLAIN2 GTF3C1 ZFP30 INTS3 VHL MINDY2 TMC3 PIK3AP1 PLXNA4 OR2G3 DOCK8 KBTBD2 CLIP1 UNC45B RASSF6 SV2C MYBPC3 TMEM87A KRT71 SETD5 CIITA NCAPH GINS2 UCK1 ROS1 AURKA CABP2 PROKR2 PDSS2 SYNC PSMB8 ANKIB1 HLA-A VAV2 HOXD11 OR5AK2 KCNH1 EZH2 TMPRSS3 KRAS ATXN2L NAALADL2 CDK12 SYT1 YWHAE RAD17 MYOM3 LGSN GGNBP2 CHRNA7 HTATSF1 LRRD1 RPAP2 VCPIP1 CHRM4 HGSNAT MAGI2 ALDH1B1 NFX1 SACS ZNF687 NEDD4L LRCH3 KIF15 CARM1 MACC1 ALOX12B DCST1 OR4A16 TRIM15 TRAF7 CFTR CCDC80 NCBP1 PGC DAG1 LRRC8D INHBC ACTN1 SATB2 PSAP RTL5 KIF7 RAB27B CD163 IL36B SNX13 CDAN1 PER2 ESRP1 EPN1 PTPN13 TTL GEN1 XPO4 OTX2 USP19 SLC14A2 C3 SEC24A BIRC6 THUMPD1 LETMD1 KCNA5 TRAF5 NHSL1 SLC26A6 BLTP3B WNK3 MYO1B ADCY8 MYLK GRK6 COL22A1 TCEANC VPS16 CD81 KIF27 PTPN14 CELSR3 ZNF670 UBD FRS2 PRKAG1 ABCC11 SLFN5 SHANK1 ERCC6 AMIGO2 BRAF TET2 UGGT1 SNX33 ST8SIA3 MAPKAP1 NTRK1 SLC10A4 CASR SRSF4 NIBAN2 KLHL5 MASP2 SEPTIN4 OR10A4 VAMP1 SRBD1 ASTN2 LRRC41 PABPC3 SDHD CSNK1A1L ZNF662 MYO16 APH1A GUCY1A2 ITGAL CHD8 BCL11A OR6C6 CFAP45 OR8J1 FER1L5 SFPQ TP53I3 PCM1 ENPP5 DOCK4 CDON LRP6 BARX1 MCF2 MYH1 GPR61 ME3 APC IMMT ARHGAP5 RNF122 GRIN2A SACK1A FRZB CPEB2 KRT20 BRCA1 FGFR4 ERBB4 CDH18 ITK KIRREL3 DLG2 MDN1 SSX2IP IFNB1 TNFRSF9 TLR9 FAM86B2 CARD18 NFIB HAUS4 ANKRD26 SMCHD1 CA12 COL24A1 CTBP2 PLA2R1 CHRM2 ZNF318 GPR18 CREM GMPS SACK1G BCAN AHNAK HUWE1 SETDB1 CSF2RA MINAR1 ABCA2 LAMA3 SLCO1C1 MTRF1L HELZ ATP4A RPL23A OR52J3 ZNF264 RNMT FMN2 HTT FREM2 ZNF536 RXFP1 RAD1 KRTAP5-7 PHC3 ASAP1 KRT8 ZNF770 NCOA6 PLCE1 TEKTL1 YTHDC1 RAMP3 FBXO4 PCDHGC3 ZDHHC8 SLC5A1 MTMR14 ZNF70 EHMT1 ATM XKR7 NAV3 MRPL19 RAD21L1 TXLNB GOSR1 MAP4K3 ANAPC1 PTRH2 NPAS2 ZZZ3 GUCY2F GPC5 RBPJ ABCA8 EXOC6B RBP3 MLLT10 RXFP2 TRANK1 COG5 ATP10B HOXB2 AMN ADAR LIN52 DENND4B SLCO4C1 MYO9B ELAPOR1 SCRN3 SCN7A ANO8 USP10 ZNF250 PCDHGB1 PNRC1 PLCG1 DPEP2 TOR1A BLTP1 NFAT5 ZNF674 SMARCC2 CCHCR1 AASS XKR4 ITGA1 TUBA3C RNF111 ADPRH CIMAP1C RABGAP1 PRICKLE1 CAPN10 CSDE1 MEGF10 OR2M3 EFCAB7 FER1L6 DBX2 OR4Q3 DDX24 LCE5A GRK3 NEXMIF WEE2 BLZF1 CHRNA10 RCBTB1 ADAM11 MYO5A LRP4 KIF13A GNL3L PRDM1 TECPR2 CNPY4 CACNG2 ALPK1 STARD4 NKX2-2 GRIK1 RAPGEF2 ABCA7 SLC1A7 ZNF705G FOXA1 WDR4 CIMIP2C TRAP1 AUP1 MAPK1 OR8D1 OAS3 SH2B3 DRC5 SUV39H1 IZUMO1 HECW1 OR2J2 DOC2A IKBKE CD300LG KDM3B AGGF1 VWA3B ELAVL4 POMC A2ML1 DYDC2 ZSCAN16 MAP6 NSA2 EYS ENPEP GLYATL3 APC2 UTRN DNAH3 MAGI3 ZNRF3 PRSS54 DPYSL4 AHNAK2 CCDC33 CAD TBC1D1 ALS2 SORCS1 CRY2 NRCAM FBN2 VPS26A NBN NLRP13 FRAS1 MAP3K4 ARHGEF10L CDK13 TARS2 TMEM184C SPSB3 MAP1S FANCD2 FRYL RINT1 ASPN CCDC158 VCAN EPHA1 WDFY3 DGKI CCN4 IQGAP3 TRIP11 MEX3C ZNF521 YTHDC2 STK25 PIP5K1A MNAT1 CALML5 SYT5 SH3RF2 USP29 PRR21 THSD1 METTL22 PES1 SH3TC1 SNX11 CPA2 SLC7A2 TAF1L OXSR1 ZNF343 TOX2 NRAP PRSS48 SPP2 OR4F5 HMGCS1 ZNF577 NAB1 KIAA0408 PPFIA1 PCDH11Y EZR FRG2C RNF19B B4GALNT3 MCTP1 MMRN1 BCR MARK2 DOCK11 BRD8 SPTA1 TSHZ2 PTGR1 USP39 POU6F1 NF2 DOCK9 ZNF398 MTR ZNF189 ARSB IL2RG ELAVL2 WHAMM XIRP2 CCR8 AHRR BLNK ZFYVE9 TBXT CHL1 OIT3 PRAME KRTAP10-4 TBX1 OR2B6 CYP4A11 UBR1 TSC1 NEK11 SIKE1 CDYL2 ICA1 FLNC MPZL2 TIMD4 DDX51 SERPINB6 TBC1D21 PARVB AZI2 ICAM1 CASP14 F5 HMCN1 TBC1D23 ATP2C2 NLRP1 MEP1B TPTE2 USH2A IL19 SERPINA11 ATG9B PSG9 LRIG1 STYK1 LANCL2 OR5H6 PAPPA VMP1 ACVR1C TRIO SPAG17 SMARCA4 SYNJ2 DNHD1 TNNT3 BACH1 ADCY10 CHD7 ATP6V1H DNAJC6 C12orf56 PRMT7 OR10A7 FRG1 MED17 SAAL1 CDK16 ZFP64 COL4A2 DLGAP2 TP53BP1 TNFSF4 DCX OR2M2 NPHP3 DISP1 PIK3R1 PCDH18 MARK4 TLR4 LRRIQ3 CGN ACOT13 KRT1 GBP4 VWCE STIM2 ZNF543 JAKMIP2 FGF11 PCDHA9 PLEKHF2 OR4B1 EIF2B5 ITIH5 DNAH10 MUC12 TTC33 ACOXL OR5AR1 LCP2 ZYX MPDZ POLE ZNF438 ECE2 RP1L1 GAL3ST4 ZNF107 TRAF6 WNT9B TDRD9 OR6K6 ZNF567 LRRC8A PRR23B ADAMTS20 ALK CILP2 PSG4 STAB2 LUC7L2 ANKRD6 PRPF8 TEX13B OR5D16 RPRD1B HIVEP2 CD163L1 UIMC1 HAUS5 AQP2 NT5DC2 CRTAC1 STK31 CD28 MRPS26 SLC44A5 FHL5 ERGIC2 TFDP3 USP28 ANKRD36 C1orf115 APCS TOR1B DOK3 BPNT2 PREX2 PSMB10 ANK2 PSME4 OR2T6 KIF21B C2orf78 JMY TBC1D25 TPP1 GPR3 SUN1 ZCCHC8 PRRC1 ACSBG1 CLK1 TBC1D8 TMC1 ZNF552 SNAPC3 PDIA4 TSTD1 CWC25 KEAP1 USP9X IL23R CCIN JAKMIP1 SEZ6 COL5A1 DHRS4 KLK1 SERTAD4 ZER1 ARHGAP39 TMX4 UMPS PCDHA8 OR11A1 ANKRD17 MAK GIMAP1 TFPI RPS3 CPSF1 SAP130 NECAP1 PPP1R13L MTTP REL ITGB7 MYO1F OFD1 ALPK3 COLEC11 ACLY SDK1 EPS8L2 PTPN12 OR5M9 HOOK2 RAD50 NEK9 PPP1R3A HIC2 RBFOX1 HMGCR IRAK1 PDE10A MTUS2 RPS6KA3 SLC16A12 OR51D1 CEP112 FLII SRSF6 MEIS1 TAOK2 DBF4B YIPF3 NUP133 KCNA6 EIF3H UBC MACF1 CD2BP2 DAPK3 NLRC3 EPHA5 CLIP2 CNOT4 INPP4A CLEC16A HSPG2 SUPT5H SIGLEC8 TMC4 DROSHA EML3 CAPZA2 PRMT2IP SERPINB10 SELENOP GPATCH2 LRRK2 TG DDR2 WFIKKN2 TTLL11 KRTDAP SMARCB1 ATP2A2 OR51G1 ACKR5 ST7 KCNK10 CCNT1 LAMB4 USP47 RBBP6 BSPH1 PRUNE2 USP45 IPO11 FBLN5 KCNV1 SLC5A7 LILRA3 PTEN PCDHB8 C1orf74 IPO4 GALNTL6 TMPRSS11A POSTN SV2A NCOR2 AFMID CAPN1 SLC39A12 OR4C3 DPP4 WDR87 CKAP2L KRTAP5-2 CRB2 GAL3ST1 NOL8 STK32A LAMA2 DSG1 KDM5C NUF2 KCND3 CPS1 WWC3 FSCN3 EIF4G1 PALLD MAG CTNNA2 FAT2 MDC1 ZNF710 TET1 SEL1L3 CACHD1 LRBA ANK1 ACTL8 CABIN1 DNAAF2 GUF1 POMT1 SGK3 MAP3K13 KCTD3 TTLL7 ARHGAP33 ZNF732 TAF6 BRD9 STRAP MMS22L KEL PFKFB3 CCDC136 GNAS TRIM36 TAB2 SSTR2 CD44 MRE11 ABHD2 GRB14 KRT37 DOCK10 SIDT2 CELF5 MUC2 PPP2R5B KSR2 CDCP1 ATP2A1 SDHA PCSK5 PRG4 HOXD8 AOC2 CDH1 NOS2 ZNF609 ZNF587 SLC17A8 TRIM24 ZNF578 ITIH4 SULT2A1 TRIM54 NAALADL1 CALN1 C1QB CHD1 ATP1A3 TP53 LGALS9 MEGF6 PRDM5 UNC5D FGA DNM1 GARRE1 NOX5 PLK4 TXK TANC1 TUB TBC1D17 HELT DMP1 SPOCK1 PTGS1 PCMTD2 ZNF716 NYNRIN TIPARP KMT2D OSMR SLC7A8 IFITM1 BTBD19 SLC29A4 ZAP70 SLC36A2 LMTK1 MAP3K15 MYO1G TRAFD1 CYBB ZMAT1 HERC1 PYCR2 CPNE6 CFAP184 NOTCH3 FOXN1 SMAD3 CHAF1B SNW1 CYP2S1 ZBTB22 RBM12B PPTC7 HIPK4 TAS2R5 HCAR3 TRPC6 ACOD1 MCAM MAP3K11 FANCB NOL10 POTEF SWAP70 PC DHRS7 ELMO1 MYF5 MINDY4 INSRR NFIL3 INHBE MTMR12 VGLL1 CHRNB2 OR2C3 GPR17 CCDC27 FAR1 ALMS1 IRS1 DOT1L LONP1 TJP3 PARD3 XKRX PCDH9 TEX264 NR5A2 DDX50 TANK SLC35F3 ATP8B1 ACE NF1 TMEM186 MED12L IDE PML ZNF622 SECISBP2 ATXN1 LTBP3 OR51G2 RBM39 ABHD5 CCDC116 DRP2 RARS1 EPPK1 MYOC SOAT2 SAMSN1 CD3E CEP97 KLHL23 ARNT GPAA1 ITGA11 TJP2 CALR STARD9 NCAPG2 NRAS NFKBIZ GPR12 FREM3 CDH26 DCAF12L2 SLC12A5 CACNA1B AKAP13 MGAT4A ABTB2 BICD1 NPEPL1 ZNF451 RASA1 ZNFX1 KIF24 CEP192 MUC5B BAP1 CHD1L SPRED2 PTCD3 SEMG1 OR1J2 HSF2BP TTF2 ATP9B MGA BMAL2 ZNF507 TSEN15 NLGN1 POTEE KAT6B NVL SRPK3 MDM2 FYCO1 CYP4A22 KDM2B EP400 AKAP11 SEC24C ZSCAN23 AKR1B10 TRDN KCNK4 PIGO OR6C75 SPECC1 UBR3 SLC35E3 CYFIP2 EXPH5 PTPRZ1 INSIG1 LOXL1 TAF2 OR6C3 KIDINS220 RELN HIVEP3 CALU PIF1 POLH ADAD2 TRPC7 DDX3X PLB1 MAP2 RUNX1 ABCA1 EPHB6 IFIT1B CENPT WDR62 PIK3C2G SLC12A3 SPEG NEFH CPD TMBIM1 SEC31A SETD2 CD72 MAB21L3 NWD1 ZBTB41 NLRC5 RB1 CTNNB1 PRKDC TBC1D7 ADAMTS12 SLC25A23 ARHGEF5 CHCT1 EEF1E1 ATP13A4 GRHL1 SLITRK2 SP1 CABP4 LAMA1 PDZD8 TEX13A HSPA5 GLS FAT3 ELF1 LARP7 RFC4 ZNF554 PHOX2B FTCD GPR139 STAG2 PIK3CD PRPF39 CCAR1 SOX6 LCE4A MET GPRASP3 GREB1L SNRNP200 KRT14 GPN2 MYLK3 FUBP3 CPN2 LZTFL1 PAG1 ZNF484 PAX9 GPHN NECAB2 POGK RNF213 ITGB4 PCDHGA7 CD55 TOGARAM2 EPHB1 MYH4 RBM33 ARAF ARHGAP15 SPATS2L GLIPR1L2 MYC CHEK2 BARHL2 FER DNAH2 NCR1 C9orf50 TAS2R3 BHLHE40 THBS2 CARMIL3 OR8S1 KRTCAP2 ANKRD11 PYGO1 DYNC1LI2 TSC2 TPK1 ABCA12 COL14A1 ST3GAL4 FANCA ALDH2 TNR CHST4 ACBD5 GABRQ FAF1 PRDM15 HTR1E CLN3 ZNF675 CEP57 HAO1 DPP8 ZNF547 PDGFRA INSM1 IGFN1 KCNH3 ZNF667 TDRD6 FOXG1 ALPK2 ZNF165 ITGA7 JPH1 ACSM2A BCLAF1 MAN1A1 HLA-DQB2 CDCA7 SEMA3D GABRB3 GALNT5 TMEM140 ARAP2 DAGLA M6PR SPHKAP TMCO4 UBE3C KLKB1 DMBT1 SLC2A4RG NAA30 PDCL3 FAM47C LMTK2 PCDHAC2 PTPRC ITPR1 C1orf141 TNRC6C HDIP1 ACP3 ZNF695 CFHR5 APAF1 POLR1G DGKH SMURF1 FAT4 DMD AK7 FRMD4A RRM2 POM121L2 WDR38 INHBA ASXL2 RASSF5 DTL NPEPPS GRM5 SUFU RBMX B3GALT1 MAL CLC METTL13 RHOB SCN5A LIN54 NEO1 GGT1 MYO18A NFE2L3 FEM1B ZNF350 CACNA2D2 KIF1B DNAH8 FSIP2 NUCB2 SOS2 FRY ZIK1 BAHCC1 JHY ABCC9 NANP PREX1 FAM204A ZNF646 WDR46 MPP4 SEMA6A TSSK1B TESMIN ACSL4 WDR49 MEGF8 TNPO1 OBSL1 PHEX PKD1L1 CDC42 POTEA MYH6 USP34 CLEC18B TBL1XR1 GPRC6A DOCK5 PCDH11X NCEH1 TAF15 MYOCD TAF4B ZNF461 SGSM1 CEP350 IL2 ZNF717 ATG14 TGM3 LRP1B TESK1 NTRK3 KCNJ3 CCKAR PEX5L PCNX1 RNF169 NBPF10 PIK3C2B NDUFV2 NSD3 EFCAB3 OR4K14 NPNT ARHGAP18 ESCO1 CCDC90B ZNF891 PRF1 PCDH17 DND1 RAB15 WFDC10B WASHC4 PKDREJ RBL2 PPM1F HCN4 LLGL1 CEP104 PCDHB6 FBN3 SANBR HPS4 IGSF1 FGFR1 CACNA1C SLC25A11 MYH9 P2RY2 FLG PFKM MYO5B ALDH1L2 CAPRIN1 GAPDH LSM7 RPL37 TRPM3 RC3H2 MGAM PCDHA5 KCNJ5 CNOT1 CTNND2 RAD54L2 ENTPD2 MYH10 CNTN3 SOD1 FAM185A BBS2 PASD1 CACNA1E RAB40B PCDHA11 TRMU LIMS2 AOAH NDRG1 ZMYM2 DYSF KCNC2 UBQLN4 GPR132 SULF1 UBR4 LILRB5 NPHS1 ECI2 TUBB2A RAPGEF6 DZIP1 RAD21 ETAA1 DDX25 CHMP4C ALG12 TOPBP1 CACNA1I PPP2R1A PDPK1 GARNL3 HDAC9 WWP1 BCL6B TMPRSS15 PIK3CG ABCA6 LIPF ERMN PKD2L2 XIRP1 CHRNA1 PDE4B COL16A1 BATF3 OR2V1 PIK3C2A UNC45A ZFP91 EPHA8 NLN FKBP15 RHOA TMPRSS4 CWH43 SETBP1 CDKN2A ABCA9 COL5A2 ATP6V0A2 DEFB119 PRTG HOOK3 TNFSF13B DOP1A RIT1 TXNDC16 TGFBR2 GNPTAB GEMIN5 TNK2 EPHA2 NLRP2 VEGFA MATCAP2 F7 OR2W1 ADAMTS17 UPF2 BRD2 UBR2 MAP1A PRKAR2A SLC15A4 NLE1 NUSAP1 OR8H3 ITPR3 SCLT1 SEMA5A GRIK3 EXT1 FLT1 RP1 PLCB1 KIF6 SF3B1 ARL6IP5 IFT27 MRPS22 SAMD7 MMP16 ZMYND8 ITGA2 EIF4A1 MED6 SMYD4 FN1 TRIM29 RIPK3 RLIM KLHDC7A ATG2B ARMH3 OR52W1 OR5V1 DYNC1H1 RGPD4 GPKOW SHPK PIK3CA PIK3C3 ABCB4 PCDHB11 KIAA1958 TNC RTTN OR8K5 NUP160 NOS3 DACH2 SYNPO2 EGFR VPS4A OR2L5 VWDE TGM1 LBR TMEM80 MMP13 DAPK1 CREB3L1 CARMIL2 CASP8 NFATC4 RPS6KA6 SAGE1 ELF5 PRKCE SLIT1 GPX8 ZNF202 ABCB11 OR2AT4 APOBEC3C ZNF407 ABHD11 LCK MECOM TNFRSF1A PIGM SVEP1 CUL9 SMARCAD1 MLH1 COL1A1 FKTN OR5L2 OR4C15 NFRKB STK11 IGF1R GLT1D1 SYNRG TEK TECTA NCKAP1L FIG4 PLEKHA6 NOS1AP SLC6A11 ACVR2A PODXL SLC5A3 RNF145 USP54 ZNF613 FIP1L1 ZNF836 IL4R METTL3 KRT19 LANCL1 UGT2A1 NEB COL4A4 BBX HHLA1 FLT4 PCLO ABHD1 GIMAP2 INPP5D GRIPAP1 NR1D1 KNTC1 ZC3H14 PTN MTREX FNDC1 FGFRL1 FSTL4 CDRT15L2 TIMELESS UPF3B ABCC4 LZTS2 PRMT1 SPG11 KIF2B LGR4 COL6A6 THOC2 COP1 FIGNL1 RELA GPR151 DAGLB PRDM2 NPTX1 PRODH2 ELAVL1 THPO PRND TLCD5 EFHB RRBP1 NMUR2 PCDHGA2 BRWD3 PDE7B NR4A1 BPTF CYP11B2 OR4M2 SACK1D GFPT1 KLHDC1 DNAH9 HERC2 PLCL1 ZNF597 FGB KIF22 KCTD19 TCEAL4 DMXL1 DNAH1 CCDC7 TOX3 CCDC85A SLC6A2 ACVR1B HADHA ZNF114 SYNE1 ARHGAP29 CPLX4 AADACL4 TBC1D9 PTPRF AUNIP HSPA1L CCDC24 NAA35
